Paper: PMC12706015
Source: Rummagene, which extracts columns of genes from supplementary tables. Genes are given as human symbols even where the study used another organism, and not in the table's order.

Column: 41419_2025_8322_MOESM1_ESM.docx-1-Table_S2_The_potential_deubiquitization_targets_of_USP35_by_UbiBrowser_database_3
Genes (67): AFDN AHR AHRR APC2 AR CHD6 CTNNB1 DHX36 DUSP8 FOXC1 FUS FZD8 GRIN2D H2BC10 H2BC11 H2BC12 H2BC12L H2BC17 H2BC18 H2BC21 H2BC9 HES1 HES3 HHEX HOXA10 IKBKG JUP KDM1A KDM1B MAOB MDM2 MDM4 MNT MYC MYCL MYCN NPAS3 PKP3 PLK1 POU3F2 POU3F3 POU4F1 POU4F2 POU5F1 POU6F1 PTEN RANBP9 RIPK1 SCNN1A SHANK1 SHANK3 SIX3 SMARCC1 STING1 TAF5 TCF7L1 TP53 TP63 TP73 TPTE2 TRAF6 TWIST1 UIMC1 VASN VDAC2 XPC ZFHX3
